Paper: PMC6529475
Source: Rummagene, which extracts columns of genes from supplementary tables. Genes are given as human symbols even where the study used another organism, and not in the table's order.

Column: 41598_2019_Article_44129.nxml--Protein_Symbol; 41598_2019_44129_MOESM1_ESM.xlsx-S4_36-peptides-Unnamed_3; 41598_2019_44129_MOESM1_ESM.xlsx-S5_36-peptide_biomarkers-Unnamed_1
Caption: which were commonly identified as significant in six (nsig.peptides = 36), seven (nsig.peptides = **2**)  Characteristics of the 36 peptides selected for the prognostic model and hazard ratios measured in the entire cohort (n = 98)COL4A3—PGLYRP1COL1A1PIGRCOL4A4COL3A1COL14A1FOXD2COL6A1COL5A1FGAANKRD36CCOL8A1NEBCOL4A2COL11A1COL15A1COL2A1CD99
Genes (19): NEB, COL15A1, CD99, COL4A4, COL4A3, PIGR, COL11A1, ANKRD36C, COL1A1, COL14A1, FGA, COL8A1, COL4A2, COL3A1, COL6A1, COL5A1, FOXD2, PGLYRP1, COL2A1

Column: 41598_2019_44129_MOESM1_ESM.xlsx-S6_106-peptide_biomarkers-Unnamed_1
Caption: while the cystoscopy results (at the time of sampling/ baseline) were negative (Supplementary Table **S2**)  Supplementary Data
Genes (45): PLCB4, COL2A1, SHANK2, BRD1, COL17A1, CD99, COL5A2, FBN2, CSTF2, FGB, B2M, INS, PIGR, FREM2, PRKD1, COL7A1, HBB, APOA1, COL11A2, HBA1, SPRR3, COL5A1, HSPG2, MAPK14, PGRMC1, PRDX3, PPIL4, GRIN2D, COL15A1, COL23A1, COL10A1, HOXB3, COL3A1, SFN, ADAMTS1, ADAM22, DGKK, ARHGEF25, LAMA2, LRP2, FGA, COL1A2, COL1A1, CUBN, TRIM24
